Source: Rummagene, which extracts columns of genes from supplementary tables. Genes are given as human symbols even where the study used another organism, and not in the table's order.

Genes (982): RGS9, PDIA4, CYTH2, ENPP6, CNNM4, PRKRA, CPE, EXOC7, TXN2, PCNP, ARHGEF1, NCBP1, KLHL22, NUP35, CLSTN1, NT5E, COQ6, FTL, INPP4B, CD200, PSMD11, LTA4H, GOSR2, CUL3, STRBP, MOGS, PCOLCE, RPL17, KIF1B, PRPF38B, EPB41L5, TNR, STRN, NLGN2, CDIPT, ACSL4, DTNBP1, ECI2, SYCP2, SGTB, SLC4A2, PICALM, NDRG4, ZHX1, CRYGB, SLC4A7, HADHA, CD44, YBX3, EIF3E, RNPS1, SLC16A1, RPL7A, F2, NPM1, CAT, FRRS1L, TSLIG3A, USP7, ELAC2, SPARCL1, GABRB2, BAG6, PAK2, PYCR2, PGM2, GRIA2, NQO1, MECR, ABCF1, RPLP0, PPIG, DCX, CREBBP, RBP4, ARMC10, ADD3, GTF2I, PNP, OCIAD1, EIF2B4, RPL12, EHD2, HSPA1L, SMC1A, VAMP8, JUP, ACTN1, EIF3C, NUCB2, LAMB2, DSTN, PRRT4, CSRP2, USO1, UNC119, VPS52, MVD, NRDC, GALE, RPS9, KRT75, GUCY1A2, MDGA2, IQSEC3, NCLN, SEL1L, FLOT2, VARS1, PRKCE, HSBP1, HNRNPH2, RPL10A, DYNC2H1, UBA3, CRABP1, SERPINH1, FAU, GTF2B, EML2, BASP1, MSRA, RASA3, BSN, EIF3G, COX4I2, ABCD3, SLC18A3, DNAJC5, S100A4, PDS5B, ASNS, MFN2, DDX39B, TRIM28, ADNP, PPT1, FLOT1, MYO1B, RPS10, ASL, GSTK1, LAP3, LMAN1, HNRNPF, FARSA, SYNJ2BP, RPL24, RPS17, HAP1, RPS3, PSMC1, ARL3, RPS13, GNB3, SNRPN, FAHD1, CHGA, LPP, MCCC2, EIF1AX, DNAJC8, CADM3, LETM1, BANF1, CDK16, MLEC, LGALS3, RPSA, NLGN3, CACNA2D1, PPP1R9B, STX3, GAK, SCFD1, COQ9, NUP98, HSD17B12, ESPN, BDH1, ALDH2, GMPS, PLCB3, GABRR1, LDHA, RPL6, KRT8, YBX1, GNG7, KHSRP, AIFM1, DNAJA1, H1-0, CCER1, APRT, TDRD7, CKM, ZWINT, PDCL, PATL1, CDK17, LTBP2, YKT6, NGFR, SMARCE1, OAT, RPS15, ACADM, CEND1, DNMT1, HNRNPM, EIF2AK3, KHDRBS1, DNAJC10, ALDH4A1, PGAM5, TOP2A, ARL6IP5, NEO1, SLC6A11, RPL5, TIMM44, EIF3D, SFXN5, RPL18A, PTK2, SLC25A20, DLC1, DEGS1, GRIA4, SLC6A9, NUCB1, ENPP1, PPP1R2, CDK18, ABHD14B, PRPH2, CYB5B, CARM1, NAT2, IMPDH1, F10, FYN, GALM, RPE65, PEX5, RPL7, VWA1, ARPC1A, SLC4A8, RRP8, GPR158, SERPING1, NLN, TRPV5, CNTFR, ACP1, SLC20A2, AMPD2, SSB, PLCB4, WIPI2, RPL38, ISOC1, TAGLN2, MYL6, RPL10, PSMC5, SORBS2, CRYAB, CAPRIN1, RPL8, RPL4, ORC3, VIPAS39, VAC14, SVIP, ATP2B3, CRYBA4, STX1A, KIF5C, HMBS, PPFIA3, MTFR1L, CTNNBL1, PHF5A, GRID1, PCLO, HMGB2, SV2B, PER1, THRAP3, CDC5L, HADH, IVD, EIF3I, ATP1A1, PIR, RAB12, GNAI3, CTDNEP1, CD99L2, EDF1, MTA1, GMEB2, HMGCL, RPN2, CNN3, MYH11, PPP3CB, PSMC4, RGS7, FEN1, TARS1, NCAN, REXO2, GSTM3, RBM3, EVL, PRKAR2B, IWS1, ARHGAP35, GAS7, RPS21, HOMER1, IER3IP1, ITPR2, APP, TIMM21, CSPG5, FKBP3, NDUFA10, FAF2, LARP7, SMU1, SLC6A6, CRYBA1, REEP6, GJA1, COQ5, WBP11, PTGR2, VARS2, MARCKSL1, BCAM, TMEM165, RAB3IP, SHOC2, SAMM50, PRKAR1A, AKT1, RPS27L, SLC6A1, RPL31, ALDH1B1, SLC6A17, RBM10, ARFGEF1, MEA1, HNRNPH1, MYO1C, CREB1, GRM8, NMRAL1, GGT7, UBXN1, RALB, MAP1S, EEF1G, HMGCS1, ACSF2, KIF3C, ILF2, NID1, RPL3, AGPS, TFIP11, ALPL, RPL11, RPS20, RER1, SLC38A3, RPS7, RPL9, GJA8, RPS14, CLIC6, BSG, ARFGEF2, GNAS, GRK1, ATP6AP2, SLC16A3, DNAJC3, FXN, TIMCC, ACOT2, DLG3, RPL14, AFP, GABARAP, MRI1, MFGE8, PADI2, CRYZ, ABCB8, NDUFS4, BZW2, TPI1, TAGLN, ARFGAP3, MPDZ, SPHKAP, SSX2IP, AKAP1, PPM1F, RPLP2, SIRPA, FDXR, IGF1R, PPP1R1B, GRIP1, DDOST, STX7, OSTF1, PQBP1, MAGI1, NDRG2, H4C14, RPL19, ARHGEF7, DLG1, TOP1, LGMN, MTDH, CHGB, NHERF1, PSMD13, PUF60, GNAZ, MYBBP1A, SNAP29, PTBP1, TIMM22, EIF3A, GNAT3, FAM162A, PHF20L1, LRRC59, NAMPT, S100A6, LMNA, SLC2A3, RPS16, SAFB, IDH2, NUDT9, EXOC4, CAP2, GAD1, ATP2B1, LHPP, RPL27, CTSB, NFASC, CYGB, MPST, CSDC2, RPS18, TPD52L2, AUNIP, ODF2, CLIC4, HSPA13, EIF3B, PPP1R1A, ALAD, SYN3, ECH1, PLCD1, APLP2, NDUFAF7, SLC1A1, SLC9A1, APOA2, ENPP5, RPS2, TSFM, OGT, UBL4A, ATP1B2, RIC8B, COPG1, CHAT, MIP, EDC4, NIT2, MCAM, AK2, HDGF, OXR1, GTPBP1, MRPS31, CACNA1B, YME1L1, CRKL, LNPEP, PSMD1, DYNLRB1, TAOK1, ECI1, ARL1, ERC2, STXBP5, GMPR, DHTKD1, DLGAP4, LIN7B, PSMF1, CRK, GSTA3, PFKFB1, CRYBB3, DCPS, HCFC2, IDE, PI4K2A, NAF1, HMGA1, NUMB, PRP4K, NDRG1, NOP16, TTC9C, AARS2, RPL13, UBE2Z, RAB27B, PPP2R2A, ESRRB, CHM, ATP2B4, SSBP1, ATP4A, DCTN4, ELP1, ASS1, ROGDI, TIMM9, CDH2, KCNH7, RPS8, SCG2, KCNB1, ELP2, VCPIP1, ARGLU1, COX7A2, GMEB1, CD2AP, RPL22, GORASP2, OSGEP, MED22, SCLY, SERBP1, ILF3, GBA2, APOB, P4HA1, HNRNPAB, HP1BP3, WNK1, PHGDH, STIM1, FAF1, GRIPAP1, CDHR1, ICA1, CSNK2B, RARS1, STAT3, CDS1, AKAP8, KRT4, APEX1, ADAM17, RPAP1, RPS19, EXOC3, LAMTOR1, CALCOCO1, SCG3, DEK, USP10, SLC44A2, CDC42BPA, DOC2B, CREB3L4, TMUB1, EZR, RHO, PDP1, CNTF, GTF2F1, CES1, AK4, CLPX, PRKACB, MID1, ACADVL, PRRC2A, PEX14, ITGB1, COPG2, SLC25A11, ARFGAP2, GNL1, CIRBP, SLC24A1, SH3GLB2, SVEP1, HMMR, PAX6, SLC8A1, CPOX, RAB4B, DHPS, RPL18, ITGA1, ELAVL2, PRRT2, SLC2A1, NUCKS1, NRXN2, SYNRG, PRPSAP2, PON2, SNRNP200, TMEM109, SURF1, USP15, POLB, RPL23, DDN, CD9, ARHGEF11, RAB3GAP1, PDLIM5, PSMB5, NDUFV3, MSH2, PRRC1, DYRK1A, GRIN1, PSMB7, CRNKL1, SLC4A10, ITPR3, SLC12A4, OSCP1, ARPC5, HSPB1, GFM1, GOLGA2, SLC27A1, RPS4Y1, CEP95, RNMT, MATR3, SLC32A1, MINK1, CPT2, WDR81, NIBAN2, EFNB1, LCMT1, PIP5K1C, AK3, NCS1, TES, RHOT2, NPTX1, DCLK1, PGRMC2, ZDHHC5, RPS24, SRCIN1, WDR7, SCN2B, CCDC47, POLD1, PRXL2B, PYGM, CPSF7, GNG11, PARP1, GNA11, SNRPB, PDC, CCDC127, NENF, SMARCA4, GRPEL1, RBM22, CYB5R1, UVSSA, PSMB4, AGFG1, NRCAM, GAMT, RPS11, STX12, CDV3, EGFLAM, BBS2, SLC1A3, LZTFL1, PCCB, SCPEP1, PDK1, SPARC, RPL35, C1QB, ACSL3, KLHDC10, FBL, GPLD1, DDX21, BPNT2, AMZ2, AHI1, PRPS2, GTF2F2, AQP4, XPO1, ROM1, BABAM1, ALDH3A1, FXR1, ATAD1, SREK1, SLC17A7, DR1, RPS6, ATP1B3, ZFR, MICALL1, LRPPRC, SLC30A7, SCGN, RUVBL1, ACO1, HNRNPDL, RPL21, CXADR, TNNI3, SCRG1, OPTN, CDC73, DCAKD, PLXNA3, UBA5, NDUFS6, PLD3, SIRT2, PDXP, LRIT1, LRRC57, PPP1CA, VPS36, NIBAN1, CHD8, PSMD9, DHCR7, SYNCRIP, SUPV3L1, COPB1, PMPCA, RAPGEF2, GABRA1, KRT6B, GLRA3, HNRNPA2B1, PITPNM1, TSC2, GLYR1, SECISBP2, ACADS, PSIP1, HSD17B4, ANXA3, MICU1, GUCY2D, ITPR1, UBE4A, NDUFS2, HK2, NSA2, NXF1, GPSM1, TPR, ECHDC1, GLRA2, TOR1AIP1, SARNP, RNF185, EEF1D, CARHSP1, FUBP1, CHCHD6, HDAC1, ACHE, TFRC, ABTB2, BFSP1, PPM1B, UQCRQ, PRPF19, KCNJ10, PTPN23, STX8, RPL27A, PCYT2, TERF2IP, SBNO1, MORF4L1, OGFR, WBP4, RPL15, SFR1, IMPG2, NAA25, MSN, NUP155, DAB2IP, TSGA10, HAGH, MYH6, POR, RBP1, DPP10, CCDC22, NUP210, SOD1, PRPF6, PTBP2, CLCC1, PTPRA, KRT15, PSPC1, SRSF2, NUDT21, ARCN1, COPB2, ABI1, ETFA, RGS8, GNAQ, APBB1, SMC3, MAN2C1, LMNB1, RBBP9, TGFB2, ACOX1, ACAA2, UBTF, CRAT, CRYGS, CADM2, CRYGC, MSI1, MAVS, MANF, VPS33B, CDC50A, VPS33A, TRAP1, HSD17B10, SFXN1, MACROH2A1, FBXO7, PRKCI, CNGA1, HSD17B11, DKC1, GPHN, CCDC51, MLLT11, AASS, TUBA1B, AARSD1, MYH9, CASK, TMED9, YARS2, KATNAL1, ALDH3A2, PIP4K2A, DGKZ, GAD2, TPM3, GSTA5, NPLOC4, TOMM40, PRPS1, EPS8, EIF4E, CSRP1, RBMX, ACADL, GPM6A, ANXA1, MECP2, DYRK3, SERPINI1, LTV1, CELF2, VPS25, CTBP2, ATP6V1F, IGF1, DCUN1D5, GSTZ1, CALU, TXNDC12, PTGR1, RPS23, MAT2A, CACNA2D2, GHITM, SNX3, RPS15A, RNH1, TMX2, KCNAB1, TSG101, TEKTL1, SAG, NOP58, TMED10, SAE1, ATP2B2, ALDH1A3, TEFM, CHID1, SEC11A, SSRP1, TMPO, TARS2, MAT2B, RPL13A, PEX19, KLC1, TMED5, SQSTM1, SART1, RPS25, SAXO6, CST3, SSR1, D2HGDH, DHX30, CMAS, OS9, TMED2, CTSD, ARHGAP24, SLK, KHDRBS3, RMDN3, MAPK10, SLC12A5, CNTN2, SMARCAD1, PRPSAP1, AIMP2, GSTM1, ARPC5L, AGRN, TIMM13
Column: NIHMS1537431-supplement-2.xlsx-Data_Venn_Diagram_Figure_3B-Lists_of_proteins_from_Venn_Diagram_Fig_3_b
Caption: RGC transportome, pooled from the ON, LGN, and SC samples (Figures 3A and 3B; **Table S1**)

Genes (694): ATP6V1C1, HSP90AA1, AGT, PRKACA, PFDN2, DCTN1, PRXL2A, ATP5PO, GLRX, YWHAH, SLC25A3, SNF8, CLTC, PRKCB, PFKP, IMMT, PFKM, GLUL, MIF, SUMO3, GSK3A, AP1M1, DLD, CLIP2, ADD2, ATXN10, RAB14, DNAJA2, ABAT, HADHB, STAMBP, PSMC2, GOT2, PRKCD, EPN1, ACYP2, ENO3, INA, PPP3CA, COTL1, GLOD4, VPS4A, TTR, IST1, EPB41L1, FN1, MAP1LC3B, HSP90B1, SDHA, PDHA1, IGBP1, IDH3A, BCAT1, STOML2, PAFAH1B3, KNG1, PPME1, ACTN4, ITIH3, NAPB, SNAP25, CALR, UBE2V2, HNRNPD, PNPO, NDUFA12, COPS3, ENO2, PSMB2, PRDX6, PPIB, MYL12A, DDT, ACTR2, NME1, MSRB2, TBCE, SNCB, ENOPH1, MAP1B, TUBB4B, TUBB2A, RPH3A, ARL8B, EXOC2, SUCLG1, ACOT7, ATP5F1C, DPYSL2, CAPZA1, FETUB, PCP4, PACSIN2, MTHFD1, OXCT1, NMT1, TXNL1, YWHAB, SNX27, GSTP1, STMN1, NSF, ITSN1, PHYHIPL, TWF1, GLO1, MAPK3, EHD1, PSMB1, TRIP12, STRN3, CDK5, STX1B, PSMD6, TXNRD2, SNAP91, CLU, PKM, SYN2, SPTBN2, RAP1A, VDAC2, ST13, CRMP1, CD47, NQO2, GSN, OGA, AAK1, ACTB, FGA, ATP5PB, UQCRC1, UBQLN1, ANXA2, EIF4A2, RPS28, VAMP3, HINT1, DNM1L, LDHB, SNCG, SYT1, CACYBP, SCCPDH, CNP, PRDX2, KAT6A, HGS, PAK1, NAP1L4, MADD, RAB3GAP2, BRSK2, ENO1, CHMP5, CHORDC1, NCEH1, ROCK2, HDLBP, IDH1, DYNLL1, TALDO1, NCDN, CPLX1, TOMM70, RTN4, APOH, EEF2, FDPS, GIT1, ASAP1, TRIM3, PPM1A, TSNAX, NEFL, ADH5, ARHGDIA, TAGLN3, ATP1B1, H2AJ, VSNL1, HSP90AB1, GPS1, EEF1A1, MACROD1, PRKCA, PYGB, CAMK2D, TUBB2B, PREPL, VDAC1, MAPT, KPNB1, BLMH, PHB1, ACTC1, CDS2, DLST, UBE2N, YWHAG, GNAI1, HPCAL4, SYT6, DPP3, NFS1, CANX, TMOD2, VIM, TBCA, L1CAM, SYNJ1, MTOR, SLC25A25, EIF5A, PPP2R1B, PSMA2, RABEP1, ATP6V1E1, CBR1, CUL5, ATP5PF, PSMA4, RABGGTA, CNDP2, UBXN4, KRT5, APOA1, GDI1, MTPN, SYN1, ALB, EHD3, AMPH, MYO5A, A2M, PDCD6IP, PAICS, CTNNB1, ANXA6, COX4I1, ABLIM2, CSDE1, LONP1, LRPAP1, ERP29, NAP1L1, ECSIT, TKT, GAPDH, ATP2A2, MVK, CLASP2, PDAP1, CAMK2B, KIF5B, ARF3, MAP6, LSAMP, SACM1L, ATP5PD, RAB2A, NEDD8, ITPA, MAP4, FMO4, PIP4K2B, TCP1, GIPC1, GOT1, CAPZA2, CAP1, S100B, TRIM2, GMFB, DDX1, PPP2CA, RAB8B, CNRIP1, GFAP, ECHS1, VAPA, MAP2, RAN, TOMM20, ASRGL1, COPS8, CDC42BPB, OPCML, NEFH, CPLX2, PLS3, CS, APOA4, NDUFA5, BPNT1, S100A1, PGK1, ACTR3, FGG, P4HB, HCN1, DYNC1I1, ATP5F1A, DARS1, GDI2, PYGL, IMPA1, AHCY, CAPN2, TUBA4A, SH3GL1, COX5A, SH3GL2, BLVRA, DNM1, PCCA, MYH10, PAK3, ALDH6A1, PSMA1, DPYSL5, NAPA, IAH1, DCLK2, PRKAR2A, CLIC1, PTPRZ1, HRAS, ANXA5, ATP5F1B, IDI1, TPT1, PI4KA, CADPS, MAPRE1, PEBP1, CASKIN1, CCT2, EFHD2, H2AZ1, MAPK1, EEF1A2, ARF4, ERC1, TUBA1A, ARHGAP44, GNB2, RTN3, PDXK, GPX1, PGRMC1, FASN, STIP1, TIPRL, EML1, LGALS1, ALDH9A1, MARK2, PFN1, CISD2, ADD1, NDUFS1, QDPR, BAG5, THOP1, NSFL1C, OGDH, RAB11A, RAB1B, COPS4, TST, VAMP2, CCT3, AKR1A1, SPTAN1, FSCN1, NME2, CNTN1, CAPNS1, PSMA5, FGB, TUFM, SND1, PTPN11, PPID, NEGR1, CAND1, CYB5A, DDB1, MAOA, PGLS, MPI, HIBADH, APEH, ATP1A2, CORO1A, CMPK1, HSPA2, PACS1, TOLLIP, CALB2, ARPC2, MAP1A, AP1B1, HSPD1, MAP2K1, ARF5, PGD, PAFAH1B1, CRYM, LANCL1, UCHL1, CISD1, HP, GNAO1, FABP3, RTN1, MCCC1, PPP1R7, SFXN3, ACLY, VAT1, DYNC1LI1, IMPACT, SUGT1, SLC3A2, GLRX3, GNB1, ABHD12, ACTA1, PFKL, UGGT1, FKBP4, HSPA8, NCAM1, WDR44, GSK3B, SUB1, RAP1B, REEP5, PSMA6, IDH3G, PRDX5, SLMAP, KRAS, PRPH, RCN2, CALB1, ACO2, ATOX1, SCRN1, MDH1, SET, SEC22B, ERLIN2, HPX, ACAT2, RAB6A, DPYSL3, SDHB, HK1, STRAP, ATIC, PSMB3, ALCAM, RUFY3, PPP3R1, DLG4, GNB5, DCTN2, PHB2, SERPINA3, NUCLEOLIN, ATP6V0A1, PABPC1, WBP2, CSTB, AIP, ADK, SCAMP1, PAFAH1B2, ATL1, ATP5F1D, PRDX3, ACTA2, CYCS, PURB, MAP1LC3A, VAPB, DDAH2, SLC25A5, VCL, SRPRB, EIF4A3, BROX, RTCB, HPCAL1, PLG, ETFB, PLEC, DYNC1LI2, GNAI2, CAMK2G, SEC31A, RAB3C, LIN7C, C3, APOE, ENTPD1, GCSH, SYP, PSME2, VCP, GLS, PARK7, DPP6, SGTA, PACSIN1, NCALD, PSMA7, PLAA, ACAT1, CORO1B, YARS1, CCT5, ATP6V1B2, UBA1, RALA, GSTM5, CCT4, AP2A2, STXBP1, ATP1A3, SOD2, FABP5, HSPE1, TIMM10, TCEA1, OPA1, HSPA9, GSTO1, PSMC3, HSPA5, H2BC1, PPP2CB, RHOA, YWHAZ, WDR1, SV2A, AFM, G6PD, CKB, RAB11B, MAPRE3, PDHB, HPCA, HSPA4, RAB3A, DBNL, YWHAQ, AARS1, UQCRC2, AP3M2, DNAJC6, C1QBP, NUDC, DBI, RPS27A, ALDH7A1, AHSG, STK39, MAP2K2, UQCRHL, PPIF, CFL1, SEC14L2, YWHAE, S100A10, RNPEP, GLUD1, LYPLA2, IMPG1, GC, PTGES3, OLA1, NDUFA9, FIS1, HMOX2, VDAC3, DNAJB6, HIBCH, ATP5MG, TXNRD1, ENSA, DPYSL4, CLTB, PALM, AK1, DLG2, UBC, HSPH1, TECR, PLCB1, RAC1, ACTR1A, ASAH1, NCKAP1, C9, BIN1, CAST, EIF5, LIN7A, ATG3, PDIA6, RAD23B, DNM2, CRYBB2, PSME1, LASP1, RPN1, HNRNPK, CAPZB, RAB21, ACTG1, MDH2, PSMD2, RAB3B, SUMO2, ATP6AP1, ALDOA, CRYBB1, GAP43, DNAJB11, MPC1, PPIA, SNCA, CDC37, ALDH1A1, PRDX1, DBN1, SGIP1, ARFGAP1, ATP5MK, PFN2, HYOU1, PITPNA, ACACA, METAP2, DYNLL2, ACSL6, UQCRFS1, ATP5MF, ACTG2, NTM, TUBB, EIF4H, FKBP1A, RAB10, AKAP12, ALDOC, CLTA, TPPP3, ACSL1, PURA, CP, SH3KBP1, DYNC1H1, TUBB3, ARF1, PGAM1, PDIA3, XPNPEP1, NONO, WARS1, CAMKV, TPP2, VCAN, PCYOX1, RASA1, BCKDHA, SLC25A4, ESD, UFC1, ALDH5A1, AP2M1, DLAT, NUP62, DNM3, ATP5IF1, CSNK2A1, KIF5A, EIF2S1, SLC1A2
Column: NIHMS1537431-supplement-2.xlsx-Data_Venn_Diagram_Figure_3B-Unnamed_4
Caption: RGC transportome, pooled from the ON, LGN, and SC samples (Figures 3A and 3B; **Table S1**)

Genes (217): BIN2, PSAP, KMT5C, PC, ATP6V1E2, BABAM2, RIMKLB, HBS1L, PREP, FHL1, CAMK2A, GRB2, DCTN3, TPRG1L, RAB18, CHMP4B, YPEL4, ADGRE1, CEP162, NDUFV1, CHMP4C, THEM4, HNRNPA0, H2AZ2, GPI, BGN, PDPK1, RAB26, H2AC20, PVALB, GABARAPL2, UBE2D3, DHRS1, FAHD2B, TXN, SUCLA2, LUM, RAB7A, CAMK1, ATP6V1G2, TUBA1C, GCLM, CCDC91, KIF2A, SLC25A18, ERMN, PLCG1, PLEKHO1, MPC2, AKR7A2, FGF12, MARK1, EPB41L3, HSPA12A, FKBP1B, TUBA8, ARL11, PGM1, PDE3B, THY1, TF, PRKAA2, H3C6, SAR1B, UBR4, TRIQK, ATP6V1A, TTC39C, H2BC17, TRAPPC10, RAC2, AKR1B1, ADPRH, CUTA, NPEPPS, KRT76, RAB3D, ATP6V0D1, IGL, NARS1, KRT14, TRAK2, RAB1A, ME1, JPT1, CLN8, VAMP7, NDUFAB1, RAP1GDS1, GLRX5, SBDS, CHST3, IDH3B, SULT4A1, AP2B1, SUSD5, DIRAS2, APOD, SH3BGRL3, PPP5C, SIRT5, RPS12, SDHC, MYL9, AP2A1, TAF3, EPB41L2, RPLP1, SKP1, PHYHIP, PIN1, NECAP1, INPP4A, CFI, PGM2L1, H2BC9, TPPP, SEPTIN5, MARK3, PLP1, RHEB, KMO, CCT8, BRSK1, RIDA, RAB35, SORD, H2BC5, ARF6, H2BC15, FH, RHOC, C4BPA, COX5B, PRELP, OSBP, GPRASP1, ESYT1, PPP2R1A, DRC11, HBB, RAB43, UBE2D2, MCTS1, H2AC25, ATP6V1G1, RAB8A, H2BC11, ATP6V1D, MOB4, DCPH1, NUDT4, LXN, NDUFA8, KIF21A, NT5C3B, COX6B1, SUSD2, STK24, CCT7, BCAP31, CAPN1, COL1A2, RANBP1, HPRT1, KIF2B, EMB, MAOB, PRKAA1, SEPTIN11, CD59, CACNB3, UBE2M, NRAS, NAE1, SEPTIN7, PPA1, LUZP1, SHTN1, TMA7, FKBP2, C11orf68, SERPINA1, EIF3J, VPS45, KRT1, DCN, PGP, MGLL, NDUFS3, DENR, CIAPIN1, ANK2, PPM1E, MT-ND5, MYL12B, FTH1, AP2S1, ARG1, UBLCP1, ACSL5, VPS29, SELENOW, H2AC6, OSBPL1A, PEA15, PELO, TLN2, HSPA4L, MRPL11, PTPA, DDAH1, GSTM2, NANS, NUTF2, GPX3, KCNAB2
Column: NIHMS1537431-supplement-2.xlsx-Data_Venn_Diagram_Figure_3B-Unnamed_8
Caption: RGC transportome, pooled from the ON, LGN, and SC samples (Figures 3A and 3B; **Table S1**)

Genes (130): CDC5L, CAVIN1, UVSSA, HMGN3, RRP8, EDF1, BANF1, PRPF6, ILF3, NUDT21, SLK, HNRNPF, FUBP1, RNPS1, HDGFL3, NPM1, RPL10A, RPL13, LARP7, RBM22, CMAS, NOLC1, SMC1A, PDS5B, RBBP9, TRIM28, SFR1, MECP2, RPL6, CSRP1, RBMXL1, PRP4K, CRYAB, CELF2, HNRNPM, ELOC, HSBP1, TPR, NUP98, PPIG, DDX21, PTBP1, CHAT, GAK, PSMC5, PIR, HNRNPA2B1, CHD8, HMGA1, KLHDC10, CIRBP, MACROH2A1, DEK, CTBP2, HNRNPA1, PSIP1, THRAP3, PARP1, RBM10, RPL12, TMPO, DCPS, KHDRBS1, DNAJA1, AFDN, MTA1, FBL, PQBP1, SMC3, CRYGB, SNRPN, GTF2I, NOP16, NOP58, ZDHHC5, LMNB1, APEX1, NUCB2, SMU1, RPL9, ZWINT, DNAJC8, PUF60, BAG6, DR1, HP1BP3, MATR3, NUCKS1, SAFB, RBMX, AARSD1, CPSF7, SMARCA4, CUL3, SNRPB, FIP1L1, BABAM1, PHF5A, PTBP2, TARS1, PRPF19, CALCOCO1, PCNP, NDRG1, CREB1, ARFGAP2, PGRMC2, PAX6, WBP11, HDGFL2, HCFC2, DDX39B, KHSRP, SSB, RUVBL1, TOR1AIP1, PSMC4, SART1, SNRNP200, SRSF2, PSMC1, NXF1, TOP1, SARNP, LMNA, DKC1, HNRNPH2, BKGD, SNU13, RNMT
Column: NIHMS1537431-supplement-2.xlsx-Data_Venn_Diagram_Figure_3C-Lists_of_proteins_from_Venn_Diagram_Figure_3C
Caption: RGC transportome, pooled from the ON, LGN, and SC samples (Figures 3A and 3B; **Table S1**)

Genes (59): NME2, GIT1, NAP1L1, DNAJB6, HNRNPD, NEDD8, SND1, JPT1, PURB, CFL1, H2AZ1, PURA, MSRB2, TSNAX, GPS1, CTNNB1, ECSIT, HINT1, RAD23B, DDB1, H3C6, NONO, SUB1, BIN1, STRN3, PSMC3, CMPK1, PARK7, PHB1, SET, COPS8, TCEA1, H2BC1, FKBP4, HDLBP, PPP1R7, SUGT1, ADK, NUCLEOLIN, BPNT1, CASKIN1, CSNK2A1, SUMO2, PSMC2, SEPTIN11, H2AC6, SKP1, DNAJA2, DDX1, EIF4A3, KPNB1, MTOR, CACYBP, SUMO3, PPME1, GSK3B, MTPN, RAN, HNRNPK
Column: NIHMS1537431-supplement-2.xlsx-Data_Venn_Diagram_Figure_3C-Unnamed_3
Caption: RGC transportome, pooled from the ON, LGN, and SC samples (Figures 3A and 3B; **Table S1**)

Genes (36): NUTF2, SH3BGRL3, RANBP1, AIP, PELO, STK39, CDK5, CEP162, PIN1, H2AC20, IGL, LUZP1, KAT6A, H2AZ2, CLIC1, H2AC25, H2BC17, PPM1E, CUL5, UBR4, KMT5C, HNRNPA0, GSK3A, NUP62, H2BC9, PPP5C, STAMBP, H2BC15, H2BC11, YPEL4, UBLCP1, SBDS, H2BC5, DCTN3, TLN2, TAF3
Column: NIHMS1537431-supplement-2.xlsx-Data_Venn_Diagram_Figure_3C-Unnamed_6
Caption: RGC transportome, pooled from the ON, LGN, and SC samples (Figures 3A and 3B; **Table S1**)

Genes (388): LIN7A, DRC11, C11orf68, RAB7A, CALB1, C9, ACTR1A, SUSD5, H3C6, H2AC6, KIF2B, GLRX3, FKBP4, COL1A2, MAPK3, CUL5, XPNPEP1, TECR, CLU, INPP4A, DNM2, TRAPPC10, NAP1L1, EIF4A2, TRIM3, CLIP2, VAT1, KIF5A, COTL1, GIPC1, H2AC25, GPX1, PRKAA1, STK24, QDPR, PPME1, CIAPIN1, GPX3, EPN1, BLMH, PYGL, OSBPL1A, SYT6, ARG1, AKR7A2, TSNAX, ETFB, CAPN1, ADPRH, PGM1, PACS1, OGDH, IGBP1, TXNRD1, CNDP2, PABPC1, BRSK2, SERPINA3, THOP1, IDI1, HGS, CCT5, ITSN1, PSMA7, SIRT5, PREPL, DNAJB6, TIPRL, MARK2, TXNL1, AFM, SH3GL1, DBNL, ACTN4, APEH, SGIP1, NUDT4, GNB5, TCEA1, ENTPD1, ACTR2, MARK1, AARS1, RPS12, RAB8A, CCT7, CEP162, SLMAP, COPS3, ENOPH1, MAPRE1, WDR44, FIS1, SLC3A2, RABGGTA, ASRGL1, CAMK2A, SGTA, NMT1, SULT4A1, DPP6, GLO1, CDK5, ACACA, CRYBB1, EIF5, PLEC, CAPNS1, CSNK2A1, MAPK1, MAP2K2, CHST3, RAB3D, AIP, DCN, CCT2, FGG, GC, PGM2L1, S100A10, RIMKLB, TAGLN3, TLN2, HPCA, RHEB, PELO, C4BPA, TBCE, DLG4, YARS1, GABARAPL2, NECAP1, VPS45, KRAS, CSDE1, FHL1, IST1, PSMA6, PLAA, PRKAA2, DIRAS2, BABAM2, RTCB, PDIA6, GPS1, ERLIN2, VCAN, GSTO1, ENSA, EXOC2, HP, PREP, PAK3, DNM3, RABEP1, FETUB, ATP6V1G1, HMOX2, LUZP1, RUFY3, FGA, RIDA, SELENOW, UGGT1, CHMP5, ITIH3, IGL, MAP2K1, ADD2, ROCK2, HSP90B1, SORD, HDLBP, UBE2D3, TRIP12, PRELP, OGA, PDPK1, DDAH1, CHORDC1, PLCB1, DPYSL5, ATXN10, EPB41L1, HPCAL4, DCLK2, PGP, MCTS1, FN1, GLOD4, IMPG1, BROX, ABLIM2, WBP2, FKBP2, GSTM2, PTPN11, SPTBN2, IDH1, PURB, NARS1, AKAP12, SHTN1, PSMA5, ADK, CAMK2G, RAB10, ADD1, OSBP, EML1, UBE2D2, TTC39C, UBXN4, METAP2, LXN, PFDN2, UBE2M, EHD3, TRIQK, ABHD12, APOA4, PRXL2A, NUDC, KIF21A, DCTN3, YPEL4, MARK3, HBS1L, SEC14L2, NDUFA5, ESYT1, TUBB2B, PSME1, ASAP1, HYOU1, LANCL1, TPP2, NT5C3B, KMT5C, HSPH1, TALDO1, SEC31A, KPNB1, L1CAM, MRPL11, PRKCA, PIP4K2B, CASKIN1, SH3KBP1, DDB1, SERPINA1, MPI, STRAP, PGLS, FGB, KCNAB2, UBR4, RAB8B, KIF2A, RAB18, IAH1, PAICS, CMPK1, AK1, AP1M1, ATP6V1G2, TRIM2, ERP29, RASA1, CAPZA1, PLCG1, EIF4H, RALA, PRPH, UBQLN1, CORO1B, PPP1R7, NAE1, NCDN, PALM, PDAP1, CAST, CHMP4C, H2AJ, SUGT1, AGT, BAG5, ARPC2, DNAJB11, PSME2, COPS4, ANK2, UBLCP1, AP3M2, COPS8, RCN2, ALCAM, ANXA5, PPM1A, FKBP1B, IMPA1, ATIC, CCT4, AP2A1, STAMBP, MAP6, BRSK1, BGN, RNPEP, SNX27, DDAH2, EHD1, CP, ALDH9A1, CFI, PAK1, RAB3GAP2, HPRT1, CDC37, HSPA12A, BLVRA, DPP3, CAPN2, GSK3B, CBR1, GSN, GNAI2, PPID, SND1, CCT8, LIN7C, ITPA, PRKCD, LUM, NQO2, DDX1, MOB4, DCPH1, NCALD, MVK, NEFH, CLASP2, SNF8, PACSIN2, ARHGAP44, GCLM, APOH, BPNT1, CDC42BPB, TPT1, PVALB, CACNB3, CRYM, C3, DYNC1LI2, LYPLA2, CHMP4B, CAPZA2, TRAK2, ENO3, RAB6A, STK39, PLG, NANS, FDPS, CAMKV, ESD, NPEPPS, GSK3A, ALDH1A1, VCL, MTHFD1, SH3BGRL3, CNTN1, ME1, CD47, PCP4, CAMK1, PRKCB, PTGES3, PGD, TWF1, CRYBB2, AKR1B1, A2M, MGLL, ALDH7A1, DYNC1LI1
Column: NIHMS1537431-supplement-4.xlsx-Data_Figure_5A-Proteins_in_Venn_diagram_from_Figure_5A
Caption: because of the relative enrichment of these proteins in the presynaptic compartment (Figure 5A; **Table S3**)

Genes (390): PITPNA, MYL12A, PPP3CA, RANBP1, MAP1LC3A, GOT1, OLA1, ACYP2, BIN1, TTR, ATP6V1D, RPS27A, CALB2, AP1B1, GDI1, APOE, HSPA8, ATG3, PLS3, DLAT, TPPP, TUBB, PSMB2, PGAM1, WDR1, STX1B, RAB3C, VAMP3, DYNLL1, PCCA, ATP5F1D, AMPH, VDAC1, HINT1, NEDD8, CDS2, STRN3, PPP2CB, GLUD1, HADHB, DYNC1H1, MDH1, ENO2, GIT1, P4HB, PGK1, CSTB, AHSG, SLC25A4, G6PD, IDH3B, SRPRB, KIF5B, SEC22B, LASP1, RAB1A, SUMO2, SDHB, NME2, DCTN1, PHYHIPL, HSPA2, ALDOA, HK1, STOML2, ARFGAP1, COX5A, CS, IMPACT, C1QBP, MPC1, ERC1, REEP5, RTN1, PSMB3, CISD1, SPTAN1, RTN3, PRDX3, GMFB, FSCN1, NEFL, OXCT1, EEF1A2, GCSH, FKBP1A, TXNRD2, GRB2, THEM4, HSPA4L, CALR, SH3GL2, LSAMP, UBE2V2, ACLY, CYCS, GNB1, DCTN2, HSP90AA1, AAK1, MPC2, HNRNPK, VCP, VSNL1, MYL12B, ATP5PD, LDHB, AP2A2, SNCB, PYGB, GDI2, PHB1, TUBB4B, ATL1, IDH3A, PEBP1, CD59, ALDOC, TUFM, ARF5, SEPTIN11, SFXN3, AP2S1, ATP6V1E1, ATP1B1, AHCY, CLTC, TPPP3, NSFL1C, TUBA1A, RAC1, MAP1LC3B, GNAI1, UBE2N, PRDX6, FASN, THY1, GNAO1, PNPO, ATP1A3, PDHB, PRDX2, RAB35, HSPA5, GLRX, ECHS1, PHYHIP, CPLX2, ALB, SYNJ1, BCAT1, PDHA1, CAPZB, RAB2A, NAPB, TF, TMOD2, MAP1B, RAB11A, CAP1, CISD2, ADH5, CAND1, PRKACA, UFC1, TBCA, RHOA, RAB3B, TKT, CNRIP1, SNAP91, ACTA2, ATOX1, MAOA, ANXA6, PKM, EEF1A1, EEF2, RAD23B, ARHGDIA, ATP6V1A, ABAT, HSPA4, SKP1, TOMM70, HBB, CACYBP, CANX, PAFAH1B2, SNCG, RAB14, PGRMC1, MAP4, ATP5IF1, DLG2, ATP2A2, SDHA, CPLX1, RAN, PC, PEA15, DPYSL3, GSTP1, UQCRFS1, PPP2CA, PURA, PFKM, FABP3, CLN8, EMB, SOD2, PFKP, HSPE1, COX4I1, CLIC1, ARF6, SNCA, ACAT2, ACOT7, STMN1, BCKDHA, MAP1A, PARK7, SLC25A3, ATP5PO, MAPT, PFN2, RAB1B, ACSL6, ATP5F1B, TXN, TUBB2A, STXBP1, UBC, COX5B, INA, MYO5A, APOA1, NEGR1, GAP43, ATP5MF, YWHAQ, ACTR3, ARF3, HSPA9, CFL1, SCCPDH, RAB21, ATP5F1A, RAP1A, DLST, HCN1, MAP2, TUBA4A, PSMA4, AP2B1, UBA1, KNG1, SEPTIN7, HPCAL1, DPYSL2, ATP5PB, NAP1L4, FH, NCKAP1, VAPB, SUMO3, NSF, PDIA3, YWHAZ, PAFAH1B1, EFHD2, ACTA1, NDUFA9, SYN1, PSMD2, ACTG2, DNM1L, DYNC1I1, YWHAG, RAB3A, CCT3, ENO1, DLD, YWHAB, DBN1, ALDH5A1, PI4KA, NME1, AKR1A1, PDCD6IP, PRDX5, NCEH1, AP2M1, PPP2R1B, FABP5, PHB2, ACTC1, HSPD1, NAPA, NCAM1, DBI, YWHAH, DPYSL4, PCYOX1, PSMA1, HNRNPD, VDAC3, CADPS, ARL8B, ST13, MIF, TOLLIP, SYP, ARF1, ACTG1, EIF5A, CAMK2D, SCRN1, PPIB, MDH2, DNM1, PSMB1, ARF4, MYH10, ATP6V1C1, TUBB3, SLC25A5, DDT, ATP5MG, HIBADH, LGALS1, ATP5F1C, NRAS, ATP6V1B2, PPP5C, GPI, STIP1, PRDX1, PACSIN1, CRMP1, CKB, EPB41L3, SLC25A18, EIF4A3, HPX, EIF3J, BCAP31, RAB26, UCHL1, WARS1, GAPDH, IMMT, PSMA2, PPIA, PFKL, RAP1B, ACTB, MTPN, TCP1, DYNLL2, VAMP2, VAPA, VDAC2, CLTA, RTN4, RAB43, GSTM5, SACM1L, DNAJA2, VPS4A, CLTB, GLS, PLP1, YWHAE, H2BC1, UQCRC2, ACAT1, GNB2, RAB11B, ACO2, ARL11, MAPRE3, GOT2, ANXA2, PRKAR2A, NDUFS1, HSP90AB1, MTOR, PDXK
Column: NIHMS1537431-supplement-4.xlsx-Data_Figure_5A-Unnamed_4
Caption: because of the relative enrichment of these proteins in the presynaptic compartment (Figure 5A; **Table S3**)

Genes (133): SUB1, MADD, PPA1, SCAMP1, SNAP25, NFS1, FMO4, COX6B1, KRT14, SYT1, PDE3B, KAT6A, ATP6AP1, TIMM10, H2BC9, PSMC2, ACSL1, CORO1A, PPP2R1A, VIM, NDUFA8, NONO, ATP1A2, SLC25A25, CAMK2B, TOMM20, CUTA, DENR, NUTF2, H2BC11, PPM1E, KRT76, VPS29, RPH3A, ATP6V1E2, PSMC3, FAHD2B, SV2A, PLEKHO1, JPT1, H2AZ1, MAOB, SLC1A2, CYB5A, ALDH6A1, GFAP, BIN2, OPCML, CNP, EPB41L2, H2BC5, RPS28, UQCRC1, PSAP, PSMD6, MACROD1, EIF2S1, SUCLG1, MCCC1, IDH3G, H2AZ2, KRT1, NDUFS3, FTH1, RPLP1, GPRASP1, ADGRE1, GLRX5, HIBCH, RAP1GDS1, S100B, H2AC20, GLUL, DARS1, NUP62, H2BC15, APOD, TAF3, SUCLA2, DNAJC6, ACSL5, TST, MYL9, NDUFV1, ERMN, PPIF, SUSD2, HRAS, ATP6V0A1, KRT5, VAMP7, S100A1, ATP5MK, PFN1, NUCLEOLIN, RHOC, LONP1, TUBA1C, FGF12, TPRG1L, SET, NTM, LRPAP1, ATP6V0D1, PTPA, TMA7, PIN1, NDUFA12, UQCRHL, ECSIT, HNRNPA0, PAFAH1B3, ASAH1, MT-ND5, H2BC17, ATP5PF, KMO, SYN2, PPP3R1, OPA1, RPN1, CCDC91, TUBA8, MSRB2, CTNNB1, PTPRZ1, RAC2, SAR1B, SDHC, SBDS, SEPTIN5, DHRS1, NDUFAB1
Column: NIHMS1537431-supplement-4.xlsx-Data_Figure_5A-Unnamed_8
Caption: because of the relative enrichment of these proteins in the presynaptic compartment (Figure 5A; **Table S3**)

Genes (331): SAR1B, CNRIP1, GLRX5, KRT5, FSCN1, PDIA3, KRT1, MAPT, SRPRB, RANBP1, APOA1, PURA, MTPN, ACSL5, PSMB3, RPN1, ERMN, RAB3B, NUTF2, PRDX6, HSPA4, RAB26, RHOA, CADPS, ACSL1, ATP5MF, KAT6A, EIF4A3, HSPA9, CAND1, HNRNPA0, PI4KA, NUP62, PTPA, SEC22B, MSRB2, MAP1LC3B, H2BC11, PFN2, ARL8B, SNCG, PSMC3, RAP1B, MADD, TXNRD2, H2BC15, DYNLL2, ARFGAP1, STMN1, APOD, SBDS, SUSD2, ACAT1, NUCLEOLIN, SCAMP1, VAPB, DHRS1, DDT, UBE2N, PCYOX1, UBC, H2AZ1, GSTM5, IDH3G, PTPRZ1, MPC2, DENR, MAP4, TTR, DYNLL1, RAB43, PCCA, PSMB1, COX4I1, PPP2CB, ACAT2, DYNC1I1, NCKAP1, HIBCH, MYL12A, EPB41L2, RAD23B, NEGR1, LONP1, TBCA, SCRN1, EFHD2, MPC1, TUBA4A, PIN1, DARS1, ABAT, AHCY, VPS29, WARS1, TOMM20, EEF1A2, PPM1E, UQCRHL, PHYHIP, CRMP1, GPRASP1, MAP1B, CPLX1, ECHS1, BCAP31, CYCS, PDXK, CAMK2B, SLC25A25, ECSIT, SDHC, HNRNPD, VIM, PRDX5, ACTR3, SKP1, TOMM70, MT-ND5, WDR1, CDS2, UBE2V2, CD59, SNAP91, DPYSL3, HPX, BCAT1, PHYHIPL, NSFL1C, SUMO3, PGRMC1, ARF5, SEPTIN5, CSTB, CAMK2D, P4HB, STRN3, AKR1A1, KMO, PRKAR2A, NME2, PRDX3, TUBB, HIBADH, ATG3, HSPD1, SCCPDH, VPS4A, UFC1, H2BC5, PSMA2, STIP1, GLRX, H2BC17, OPCML, ARL11, ACTC1, SNCB, CCT3, PPP2R1B, PITPNA, OLA1, MYH10, AHSG, HSPA4L, PAFAH1B3, ARF4, RAP1A, EIF2S1, HINT1, TMOD2, RAN, NAP1L4, DLG2, SEPTIN7, ATOX1, PARK7, ATP5IF1, PSMD2, MIF, EMB, IDH3B, VAPA, CACYBP, STOML2, ASAH1, NDUFAB1, TMA7, NFS1, PSMD6, SDHB, IMPACT, PDE3B, GMFB, CLTB, NEDD8, CLIC1, DNAJA2, PPIF, CAPZB, PSAP, PEA15, TIMM10, MTOR, ACLY, KNG1, ATP5MK, HNRNPK, ACYP2, PSMC2, LSAMP, CUTA, PSMA4, MAOB, SUCLA2, GCSH, HSPE1, TPPP, PPP3R1, CYB5A, REEP5, TPPP3, SUCLG1, G6PD, OXCT1, ATP6AP1, PEBP1, UBA1, JPT1, SEPTIN11, MCCC1, KRT14, NRAS, THEM4, PLS3, TOLLIP, ARF6, COX6B1, GAP43, FASN, BCKDHA, BIN1, PPA1, PSMA1, PNPO, BIN2, RAB21, EIF3J, FAHD2B, TCP1, ALDH5A1, RPS27A, LASP1, PSMB2, ARF3, VAMP7, NONO, ATP5F1D, SACM1L, SUB1, H2BC1, ADH5, ADGRE1, GLS, NDUFA12, PYGB, SUMO2, CISD2, DBN1, RAB11B, LRPAP1, TXN, FKBP1A, CAP1, PDCD6IP, PAFAH1B2, ST13, LGALS1, GDI2, MYL9, FTH1, SDHA, CALB2, ERC1, NDUFA8, PPP5C, FGF12, YWHAG, ARHGDIA, HSPA2, TAF3, NCEH1, FABP5, TPRG1L, PPIB, ACOT7, ACTA2, H2BC9, MACROD1, PLEKHO1, TF, TST, RAC2, CORO1A, STX1B, FMO4, ANXA2, RHOC, ALDH6A1, H2AC20, ATL1, CFL1, HCN1, AP2S1, NDUFS1, KRT76, PAFAH1B1, H2AZ2, ALB, DLST, MAP1LC3A, SET, SOD2, CLN8, FABP3, CCDC91, DBI, RPS28, GOT2, RPLP1, MYL12B
Column: NIHMS1537431-supplement-4.xlsx-Data_Figure_5F-Data_from_Figure_5F
Caption: because of the relative enrichment of these proteins in the presynaptic compartment (Figure 5A; **Table S3**)

Genes (192): SLC25A5, ACSL6, NAPB, THY1, KIF5B, PFN1, ATP6V0A1, GPI, MAOA, AP2M1, SPTAN1, ATP6V1E2, AAK1, RAB35, COX5B, PPP2CA, PC, RAC1, GAPDH, DCTN1, SH3GL2, AP2A2, PKM, PFKL, INA, ATP5PO, VDAC2, CANX, VCP, PGK1, CNP, ARF1, ATP6V1A, S100A1, CISD1, PACSIN1, ATP5F1A, ACTG2, GNB2, YWHAB, HADHB, CS, TUBB3, YWHAZ, ATP6V0D1, RAB3A, ACTA1, NME1, TKT, YWHAQ, MDH2, PPP3CA, HK1, ATP5PB, TUBA1C, GLUL, YWHAH, TUFM, APOE, UQCRC2, STXBP1, GIT1, AP1B1, PLP1, ATP6V1D, IMMT, DNM1, CPLX2, AP2B1, VAMP3, RTN4, EEF1A1, DPYSL4, DLAT, S100B, EPB41L3, UQCRFS1, ALDOC, TUBB2A, RPH3A, ACTB, SYN2, VDAC3, NAPA, HSP90AA1, PHB1, YWHAE, NEFL, ATP2A2, SLC1A2, PPP2R1A, ATP6V1C1, DLD, TUBA1A, GDI1, ATP5MG, LDHB, SLC25A18, HRAS, PDHB, GNB1, NDUFS3, ANXA6, RAB1B, DCTN2, SNAP25, OPA1, DNAJC6, SYT1, HSPA5, ATP5F1C, MAP2, ACTG1, ATP6V1E1, DNM1L, NDUFA9, RAB1A, TUBA8, SYNJ1, ENO1, ATP5PF, CALR, HBB, COX5A, PDHA1, MYO5A, ATP6V1B2, NTM, HPCAL1, ATP5PD, SYN1, ATP1A3, GNAO1, RAB3C, SLC25A3, RTN3, NDUFV1, ATP5F1B, GSTP1, IDH3A, MAPRE3, PFKM, SNCA, PGAM1, NSF, ALDOA, ATP1A2, PRKACA, GOT1, C1QBP, VSNL1, UCHL1, EIF5A, PRDX1, CKB, EEF2, PHB2, UQCRC1, FH, AMPH, PPIA, GFAP, CLTC, RAP1GDS1, ACO2, GLUD1, VDAC1, CLTA, PRDX2, TUBB4B, SYP, DPYSL2, NCAM1, RAB14, MAP1A, RTN1, RAB11A, SV2A, SFXN3, CTNNB1, HSP90AB1, MDH1, ATP1B1, RAB2A, HSPA8, SLC25A4, GNAI1, ENO2, GRB2, PFKP, VAMP2, DYNC1H1
Column: NIHMS1537431-supplement-4.xlsx-Data_Figure_5F-Unnamed_4
Caption: because of the relative enrichment of these proteins in the presynaptic compartment (Figure 5A; **Table S3**)

Paper: PMC6707540 (part 3 of 4)
